Paper: PMC5093023
Source: Rummagene, which extracts columns of genes from supplementary tables. Genes are given as human symbols even where the study used another organism, and not in the table's order.

Column: NIHMS789777-supplement-2.docx-0-BRAF
Caption: of βF1 (clone 8A3, ThermoFisher Scientific Rockford, IL) or TCRγ (clone γ 3.20 ThermoFisher) (**supplemental Table S1**)
Genes (6): CCR4 CD247 CD3D CD3E CD3G DNMT3A

Column: NIHMS789777-supplement-2.docx-0-EZH2
Caption: of βF1 (clone 8A3, ThermoFisher Scientific Rockford, IL) or TCRγ (clone γ 3.20 ThermoFisher) (**supplemental Table S1**)
Genes (6): FBXW7 FYN GNB1 HRAS IDH1 IDH2

Column: NIHMS789777-supplement-2.docx-0-IL6ST
Caption: of βF1 (clone 8A3, ThermoFisher Scientific Rockford, IL) or TCRγ (clone γ 3.20 ThermoFisher) (**supplemental Table S1**)
Genes (6): IL7R JAK1 JAK2 JAK3 KRAS LCK

Column: NIHMS789777-supplement-2.docx-0-MYD88
Caption: of βF1 (clone 8A3, ThermoFisher Scientific Rockford, IL) or TCRγ (clone γ 3.20 ThermoFisher) (**supplemental Table S1**)
Genes (6): NOTCH1 NRAS PIK3CA PIK3CD PLCG1 PTPN1

Column: NIHMS789777-supplement-2.docx-0-PTPN2
Caption: of βF1 (clone 8A3, ThermoFisher Scientific Rockford, IL) or TCRγ (clone γ 3.20 ThermoFisher) (**supplemental Table S1**)
Genes (6): RHOA SOCS1 STAT3 STAT5A STAT5B SYK
